Gene lists read by software from the paper's tables and supplementary files (Rummagene). Names were converted to human gene symbols, whatever the organism studied; row order is not kept.

Genes (20): CCR5 CCR6 CCR7 CD14 CD19 CD244 CD27 CD274 CD4 CD69 CD8A CTLA4 CXCR3 IL17A ITGAE NCAM1 TBX21 TIGIT TNFRSF18 TNFRSF9
Column: hc9-8-e0508-s001.pdf-6-Antibodies

Genes (24): CCR6 CD14 CD163 CD19 CD27 CD274 CD33 CD4 CD40 CD68 CD83 CD86 CD8A CEACAM8 FCGR1A FUT4 IL3RA ITGAE MRC1 NCAM1 SIGLEC1 TEK THBD VSIR
Column: hc9-8-e0508-s001.pdf-7-Antibodies

Genes (18): BHMT CNTN1 COMP CRYAA CTLA4 FBXW10 FNDC5 FXYD3 HAO2 HAVCR2 HSPA6 IGFALS IL10 MMP12 MUC13 SPP1 TCP10L TIGIT
Column: hc9-8-e0508-s001.pdf-9-Gene_ID

Paper: PMC11340929
